Paper: PMC12315878 (part 11 of 13)
Source: Rummagene, which extracts columns of genes from supplementary tables. Genes are given as human symbols even where the study used another organism, and not in the table's order.

Column: Supplemental_Table_S12.xlsx-Random_Subsets-Set_10
Genes (2275): INPP5J, GTF3C5, RUNDC3B, SKAP2, OPRM1, RANBP2, ZDHHC20, ESRRB, RNF207, TMCO6, RHOB, KCTD13, DALRD3, ACOT12, LTBR, ACTN2, NMNAT2, TNFRSF13C, FLVCR2, VPS37B, PKP4, PAX2, UBE2V2, PGM2, MSL1, BRSK1, TAF15, PPL, PTDSS1, RIGI, COL12A1, GCLM, BMP4, PLCB4, GPATCH8, DGKB, IFNAR2, ARHGEF2, RHOG, CELF4, CFAP263, YY1, CD99L2, MXRA8, KIFC2, PTK2B, FAM194C, SRSF5, ZHX2, TOM1L2, DHX37, ADAP2, ANGEL1, RIN3, RARRES2, PFDN2, BTG3, C9orf85, USP19, PLEKHA4, RNF44, ZNHIT2, C8orf58, DCAF6, HGSNAT, ZNF700, EMB, RNF222, STX10, STX11, DIAPH3, MTAP, LRRC37A, ASB6, ACHE, NIP7, PATZ1, PPP2R2A, SNRPD2, SEC14L5, ZNF831, MYO5C, ZNF500, DIRAS1, ASB2, LY6E, EXOC4, TMEM81, RAB9B, CDC50A, FAM120B, CA10, UNC80, B4GALT3, ZNF621, TBC1D1, WNT6, CA9, MAD1L1, EPHA10, SLTM, PRPF38B, SLC26A8, ALG1, NELL2, TCTN3, LIN28B, PLAT, RNF20, CPEB3, CASP2, DNHD1, NAGLU, XPA, PCF11, LRP6, GFPT1, LONRF2, UGGT2, SPEF2, ANKRD18A, PIGN, MAP3K1, ZCCHC10, GPM6A, TCEA2, NFX1, IZUMO1, CACNA1I, PRSS55, VPS29, SHANK2, SOHLH1, CXCL17, RAB40B, DBP, ZNF230, MADD, SLC2A6, MLLT11, NTRK2, RYR1, KIF7, PURG, EHMT2, NRCAM, USH1C, ABHD2, PGM2L1, HNRNPH1, ZBTB44, RANBP3L, PI4K2A, SLC22A15, GNAI3, ARAP1, LRRC8B, ZNF704, TBC1D30, CTNNAL1, CBX1, SMG1, EHBP1, P2RY1, MEPCE, STAU1, NFXL1, BIRC2, MPPED2, ATP10A, GOLGB1, MCAM, CLIC4, CMPK1, CPEB2, TRPV4, CPB2, NCAPD3, GALNT3, SSBP4, NUDT4, SEMA7A, FNIP1, REP15, HS1BP3, CREG2, BDNF, IQCK, EAF2, SNX10, PPIL4, ST3GAL1, MTDH, SORD, SCN1A, NELL1, EXOSC9, SAT2, VSTM2A, PARP15, PELI3, SH3RF1, C1orf54, MLH3, RAPGEF1, TOR1B, UPK1B, CHST5, NUDT18, CDCA3, NT5C1A, JMJD4, PITPNM2, SERPIND1, RCN1, TCTN1, TBC1D16, SYPL2, PPP1R15B, CDCA7L, NSMCE2, IRAK1BP1, CYP2C8, DYRK3, PACSIN2, PARP16, SEZ6L, CD300LF, EPS8, KCNK10, BLVRB, SWAP70, LIN54, NINJ1, POLL, POLD4, IER5L, SERPINF2, NUDT15, ZSCAN30, DACT1, ZNF207, STMN2, AMOTL2, YWHAZ, TNIK, FBXO39, SYTL2, EHD4, RSPO1, UBA7, RBM6, PRPF39, RASGEF1A, PUF60, PLXND1, DNAJC13, LY6H, TTPA, ATP6V0E2, ADAMTS7, SLA2, PARD6A, RAD54B, ANKFY1, RBM24, GTF3A, RNF141, MEAF6, TSPAN1, TAC1, CYP21A2, UBAP2L, ZDHHC2, IFT56, PPP5C, MID1IP1, MZT2B, PRRT4, STAM2, MITF, SPECC1, RPN2, CERK, LARP7, RPA1, FUBP1, PPM1F, TMC2, PTGES3, NEUROD2, FOXC1, CIT, GFAP, HSD17B14, TPX2, IRAK1, ZBBX, EIF2B5, ATP2B2, DHPS, GPC4, DNAJB6, SLC7A11, NDST2, MTUS2, BRD10, SCN3B, GPATCH4, TMC8, DNAJB9, PRKCG, NCAPG2, PLEKHA5, PLEKHM1, SLC48A1, PPP2R2B, LFNG, PAAF1, TBC1D22A, GPR183, IGFBP4, MMP14, RNF10, CEP15, RNASEH2B, WDR19, MYO16, MESP2, LOXHD1, HSF4, NEURL2, STARD5, CYB561D1, KCNS2, EIF2S3, EDIL3, ZNF846, COL4A2, P4HA1, ZNF541, OSBPL9, SPESP1, TMEM54, KRI1, TGFB1, VDR, TIPE2, KLHL17, PPIP5K1, RHBDD1, EEF1B2, SOX4, EFCAB7, SMARCD3, TGFB3, RUNDC1, SCRIB, ETNK1, FOXG1, SNAP25, RRH, LRRC40, TTLL12, MST1R, SLC8A1, CPNE7, SCLY, ATG16L2, EPSTI1, ZNF473, CABLES1, NOS2, GPR157, FCGRT, TLR1, CASKIN1, POLH, LUZP2, STARD9, TSEN15, CDH13, TMUB1, ARF6, PRNP, POU2F2, RBFOX1, IPMK, TSPAN14, TMBIM6, SCRT1, CLCF1, GABBR1, CCL28, SLC31A2, SESN3, RAB35, TSC22D2, BBS2, MBOAT1, NHS, SPATA7, PDLIM4, FEM1B, BUB1B, GALNTL5, THAP9, LRRC45, HIF3A, BTBD19, LMO2, CERCAM, DPYSL4, AP2A2, PHPT1, KLHL24, ITGB4, IL15RA, OTUB2, ZNF410, LIX1L, DDX6, PARD3B, TJP1, FLT1, MPP2, PTPRH, SETD1B, ANXA6, IQCH, CCDC25, LLGL2, HES1, MED16, VPS37A, VOPP1, APOL3, ACBD4, GPC1, RNASEH2A, BFSP1, PPP1R3C, LDHAL6A, HYOU1, MRO, TFR2, AP4M1, UNK, MAPT, TCF7L1, USP46, NEFH, RBPMS, MFNG, WRAP53, UROD, CLIC1, HDAC1, PTK7, BUD31, IRS2, RSPH9, PEX2, DNASE2, SYN2, CACNA1D, PFDN4, TOE1, CDK5R2, LDB2, ATP13A3, CD9, SLC17A9, DOC2A, FAM91A1, KRT17, ZDHHC9, RNFT2, VWA5B2, PEX14, ATP1A1, COMMD5, POU3F2, ZNF750, TMEM129, ECE2, MKX, SORL1, PLEK, PAQR6, MAP3K9, FAIM, RASD2, TTC8, MUC1, ZNF135, ASAP1, MAPK8IP2, ATG5, MYBL1, RAB11FIP1, PDGFRB, IQCE, POLR3B, PM20D2, KLHL26, ZIC4, KIF18B, PHLDB1, YDJC, CLDN5, CPSF4L, FSCN1, IL1RAPL1, STK17B, ATP6V1C2, DENND2A, FREM2, PITPNM1, ZNF786, SDC2, GLMN, ZNF146, GLP2R, ITPRIP, CTSC, PNCK, SULT4A1, C2, COPS7B, SUN2, SLFN12, COL24A1, POU3F4, KIRREL2, MKNK2, MT1X, UBE2S, SPAG4, ZNF565, DDX47, HNRNPA0, BHLHE41, NPFFR1, NPAS4, RAB19, SMS, DOLPP1, PLEKHO2, LENG8, SMAGP, SLC26A4, MPPED1, LSAMP, CHRD, NHLRC1, TPM1, EXT2, WSB1, CDK6, HSP90AB1, MPZL1, TTC29, RPGRIP1, SLCO1C1, LRRC20, SMPD3, COL25A1, PIK3C2B, GATAD1, MAN1A2, TMEFF2, DOK7, ATRIP, LRRC27, CXXC5, PPM1E, CDR2, SEMA3D, NAV2, SCN2A, TMEM231, CELF3, CEP164, ARFRP1, ADAM33, DAAM1, SNRPE, SH3TC2, TPD52L1, SDR9C7, GALNT11, PIGF, OSGEP, HS3ST5, CBX3, PNKP, USP21, SLC27A5, EIF3J, TUBA1A, MAPK8, VPS35, YWHAB, NCOR2, WDR77, RECK, BANK1, FARP2, RHCE, TEX101, KCNK3, ABCC11, DNAJC12, HCK, TCHP, GPATCH2, BLOC1S2, AUTS2, CELA2A, TMEM9B, LMAN2, BMP1, SEC11A, MAPK12, ERRFI1, BRCA2, NETO2, DTWD1, NGDN, PACRG, EXOSC3, PACSIN1, DRAM2, SKP1, SHD, CACNA1F, MEGF10, SPOCK2, MVP, THUMPD3, TNFRSF25, THAP8, ZNF334, COL4A4, GCNT2, COBL, RRP7A, ASPHD2, ARL8A, ITGB1BP1, NOX5, NSUN5, WWC3, CHML, LRP2BP, NLGN1, GAMT, IL12RB1, SPAG8, KLHL2, BMP8A, ENTREP2, EFHD2, GADD45B, ST6GAL2, TACC1, PRCP, MX2, CPM, HYDIN, NAA40, ATAD3C, ZNF184, MYRIP, ZNF518B, LPIN2, EMX1, VEPH1, PEX5L, ZNF416, HRH1, EEIG2, FBXO27, SUPT3H, UBL7, NTN1, SPAG7, GSTM3, GOT1, SLC16A8, C5orf34, TTLL1, NRG1, ETV1, KCNA1, ITGB2, TECPR2, BEGAIN, SMAP2, KLC2, ZNF467, AP3S2, ASPA, NLRC3, ITGA3, POM121C, LPCAT2, FGFR1OP2, IQSEC3, THOP1, DPH3, OCM, SYT17, ZNF575, ZNF697, RINT1, EFR3B, CAPZA2, GNG3, GAN, CLEC4A, PAK6, TMEM156, EFCAB5, FAP, DGCR2, PLD2, RNPS1, CEP57, GPR84, EBI3, PHLPP1, STAT4, SNX3, CADM4, MTMR6, MRFAP1L1, COL13A1, PDCD2L, KCNH6, ATP6V0A1, CD300A, TYW1, TXLNG, NAGPA, DPP7, LINGO1, SPINT1, GTF2I, PCSK6, PLEKHG2, INO80C, NOXA1, FJX1, TGIF1, MCM6, SLC5A11, B3GNT2, ABCF3, RFX3, PRRT2, UPP2, MKRN1, KCNQ4, PIP5K1B, MAP2K2, SLC17A6, MORN5, ABTB2, SKI, DCX, SLC1A3, CARM1, DLG2, CYP51A1, KBTBD8, PODXL2, CMTM6, MNT, EEF1D, CEBPB, DNAJB11, TMEM218, METTL6, PRKAA1, CDK5R1, PTDSS2, HOPX, RALBP1, C1orf74, ZNF165, STARD8, KCNS1, EDNRB, CTU2, CCT4, SLC37A4, CTXN2, CNPY2, CNNM3, CDK19, B3GAT3, ZFHX2, RIC3, SCD, AMH, KCTD17, ADAMTS4, EVI2A, ZNF687, MCFD2, MT1A, HECW2, CACNA2D4, MED20, MBP, KLHL36, GIPR, ETS1, TRPV1, MYH10, ATP11A, ETNK2, EMILIN1, TPRG1L, SLC16A14, QKI, GTSE1, RHOH, AEBP1, ARSF, STXBP1, CEP57L1, DAB1, PAPOLB, SLC12A5, GCLC, ZNF121, SH3GL2, MPHOSPH9, KLHDC8A, SREBF2, MGLL, ARHGAP29, MGAT5B, SMAD3, VRK2, UNC93B1, CHD7, RFX5, NXN, CACNG1, PPP2R2D, UMPS, ZFAND2B, SLC6A20, FAM135B, TMEM165, KLHDC9, ZNF789, ARHGAP26, SLC44A5, ARPP19, CDC42EP4, NCBP2, EZH1, GALNT8, PSMF1, ARL5A, PLK2, GUCY1A2, SH3BP2, HES5, TTLL7, EPN1, RBFOX3, TRAPPC1, GNA13, ATF7IP2, TLR6, TRANK1, ANLN, CES4A, AMDHD2, CNP, TECPR1, CARD14, CSK, CLSTN3, LRRC14, DNAJB14, GYS1, BRD9, NIPAL3, PYY, IMP4, ZNF471, TTC21A, CRY2, ZDHHC8, ADCYAP1R1, AHSG, IRS1, GALNT1, NOL3, ITSN2, SLC43A1, CSMD3, SON, STX6, PDYN, MTRR, MAP2K4, ROM1, LUZP1, PLXNA4, ANO8, UBFD1, TRAF3, IL18, KLHDC4, GABRR2, FBXL12, TAF5L, XYLB, SRA1, SLC33A2, SF1, BCAP29, FRMPD2, FOXN3, SCHIP1, NLRC5, MDFI, TXN, CCND1, FPR1, WIPF1, AP3D1, FAM184B, PDCD5, CDC6, SETD3, KIRREL3, IFT140, GJB6, KAT2B, AGAP2, FBXO3, PFDN5, ARHGEF4, NECAB2, STK3, PXK, HNRNPA1, CYB5D1, THOC7, CEP350, FGL2, PEX10, ANAPC1, MBD3, NOLC1, NFATC3, ZSWIM3, CSNK1A1, PLD1, ANO1, PYCARD, ZNF189, GPR108, SMARCD2, BICD2, MAD2L2, CDH2, LY86, FBXO36, INO80E, FSCN3, ANKLE1, ZFX, METRN, RFX2, CTDSPL, GNL2, SLFN5, MOGAT1, PLD4, FANCM, TDO2, RGS6, DIDO1, ANKRD13B, TMEM59, PRR7, SP3, EPHB1, HAPLN2, SMARCC2, ABCA8, ANAPC16, BEND7, FAM107B, OAF, SNCA, PLSCR2, SASH1, ELOVL2, CLIP3, RNF187, HIGD1C, CIAO1, SERPINE1, CHST6, ZBP1, MCTS1, TRAK1, RBMXL1, GAD2, CNIH2, CX3CL1, SPTBN2, PDE6A, PLB1, FLT3, STRADA, RABL2B, CRHBP, IFT52, NLGN2, NHSL1, VEZT, ZNF513, C1orf52, YAF2, LDB3, CREB5, ARHGAP23, TXNDC16, MEIS3, DYNC1LI2, MNAT1, ZBTB7B, BBX, PLP1, N4BP3, OSGIN1, PREX2, ADIPOR2, TMEM219, FRMD3, TCIRG1, SSX2IP, GPR82, FBXO25, SBNO2, BAMBI, GRP, GOPC, JAZF1, CDHR3, CRYL1, OVOL2, SELENBP1, NPEPPS, TBCE, CDC14A, CNNM1, ARK2C, PTBP1, SLC6A15, TOPBP1, DNAH11, C1orf56, IRF2BP2, CMIP, KRAS, NDST3, TICAM1, MTR, JAG1, DNAL1, TTC23, STX18, PCP4L1, EID2B, GPCPD1, LPL, TCTN2, UNC5D, PHLDA3, MBOAT7, GPN3, TRIB1, NOVA2, ZFAND5, PDE1B, NUP62, NUMBL, SIGMAR1, E2F6, HAUS8, UHRF2, CORO2B, TRIM2, TRAPPC2L, DMXL2, NFE2L1, MSL2, SLC38A10, ANKHD1, GPHRA, CIMIP5, VCL, USE1, HTRA1, NMD3, CLOCK, TNFRSF1B, DNAJC14, MFSD1, CGREF1, REEP5, HTT, SMARCA4, TIGD1, CREB3L2, DDT, YPEL3, RAB13, ARHGDIA, RHBDL1, RANBP10, KCNK9, MAP3K10, SF3A3, PRPF6, RIC8A, DHRS4L2, PHACTR3, USP11, NUP160, HYCC1, THUMPD1, ECD, POLR3K, TRIL, CCNDBP1, LHX6, PHLDB2, STEAP2, DIAPH1, DDAH1, SLA, PRR5L, LILRB3, CD81, LTBP2, PPARD, CTDSP1, LRP2, PCDHGA1, PTPN22, NME7, CYB5D2, SP1, KCNJ8, ERLIN1, CINP, KCND3, PLAGL2, KLHL18, FAM171A2, PLEKHB1, ZNF573, POU3F3, PCDHA10, PJA1, TMEM41B, ELK3, CARD9, LIN7C, CHST8, ALPL, BBOX1, GRIN2A, SSPN, SNX32, CEP68, LUC7L, ALDH3B1, ENSA, FAM149B1, CPXM1, CLTA, PPM1B, TOP3B, VIM, FIBP, NCOA4, KCNK6, CRNKL1, USP47, PCBP3, CDK10, PHYHIP, ROBO3, PALLD, NADSYN1, FMN2, TNKS, PLCG2, PSMG1, ACRV1, CNNM2, SLC9A1, RBBP5, RASGRP1, TTC39C, CLEC2D, AIDA, WNT2, CACNA2D3, SEMA3A, ERI3, SLC12A8, PPWD1, SPATA6, MAGEF1, RWDD1, PRR4, LRRC28, EXT1, SALL2, VPS4B, RASL12, DTX2, PLEKHJ1, SLC4A3, GON4L, PARVA, ZNF703, PALM3, ZNF517, NAPB, ENO3, IPCEF1, IL12RB2, CDKN2D, ARCN1, OGFRL1, DDX50, MCM5, THRA, CDKN2A, PASK, DRG1, LIPI, BTBD2, MYO9B, HPCA, SLC6A7, FAM3A, RABGGTA, ARL5C, DFFB, SPMIP4, ADIPOR1, DTX3, PPIL6, ATP6V1G2, C2orf76, ELOVL1, UBA52, ATE1, AMPD3, KIF21B, SYT3, PANX2, SDAD1, SLC41A2, CACNA2D1, CNTN2, ARHGEF1, SECISBP2L, SEC22A, PPP1R9B, C6orf141, QPCTL, ZNF175, SRRM3, S1PR3, PSMD4, HRH3, EFHC2, KLF13, CDC42SE1, PLCL1, UBE4B, INPP5E, CCDC47, LRRC56, GSTA4, POLD1, DUOXA1, DBH, CACNG2, LNX2, ARPC5L, ZSCAN18, LAMA1, BAG5, SPDEF, CD82, DUSP11, EGR3, HNRNPH2, MND1, ERN1, TCP11L2, ARHGAP28, CYP7B1, PNMA3, CASP8AP2, CDK18, HSD17B6, PSME2, TC2N, ZNF821, NEIL1, SMYD2, RASL10A, MDGA2, PPP1R11, RELB, PNMA6A, HDDC3, POLR3F, USP6NL, MAP1B, PHF12, SEC61A2, CCDC142, RFNG, KLHL35, FZD8, SBNO1, ID1, KIF5C, FBXO22, BOC, CFB, OPN4, HTR3B, RAB5A, BCL7A, TRIM5, FAS, CD38, GIT1, AGBL1, GLB1L2, DLG3, FES, GPR3, RRP1, AHR, SPDYE1, GARNL3, BTBD10, KLHL12, LUC7L3, RUNX1, LIMD2, SLC39A4, ETS2, NKAIN3, CCDC88B, MID1, PSMD10, STAB1, ZNF655, ACSL4, DCAF5, KCNJ4, PRR16, WDR88, SLC29A3, TMEM60, ARHGEF40, NEDD8, RASSF5, SEC31A, TLR7, WIF1, LSM5, ICAM5, DENND5A, CLEC12A, HSPH1, TRPM4, PCDH15, ZBTB11, TRPV3, S100A11, ELF2, PDE4B, SYTL3, STIM1, ZNF835, CARD8, TSEN34, HMOX2, TMEM171, CORO2A, POLR2F, ITPKB, MLXIPL, PGAM2, GFRA2, SCN1B, EBAG9, SMAD1, TSPAN10, VAMP8, RABGAP1, FZD7, RPTOR, PFKM, PLEKHM3, TBC1D2, USP43, AKR7A3, LRRC34, ATG2B, ARHGAP21, SRSF2, FBXO6, FXYD5, HRAS, ZIC5, SH3RF2, QRFPR, KDM4B, ACE, BEND5, CEP192, TJAP1, TSLIG1, SLIT3, MAP1S, BCAR3, FBRSL1, SHROOM4, MDP1, LEFTY1, WLS, DERL1, DOCK5, LLGL1, RFPL2, SNX29, PSTPIP2, DCP1A, MYD88, PSME3, GPR153, C5orf47, ZNF592, SHANK1, KIFAP3, KCNAB3, LRP10, SEPHS1, P2RX4, OTUD6B, CCDC88A, ATXN7L3, SPOCK3, FIP1L1, GDF11, LIMA1, STK25, PHC2, DCLK3, IL4R, MAGIX, PRKD3, VEGFB, APOBEC3G, PSMD12, JAK3, ZNHIT1, CLN5, MTMR12, ENOX2, SLC7A2, KCNMA1, SORBS3, ARHGAP31, AHDC1, NEDD1, ATP2B4, CA7, IGF2BP3, TAGLN, DNAJC27, SAMD8, SPATA13, CEP152, SLC6A11, LARP6, TMEM184B, ARPC5, GAB3, PPA1, KDM2B, PIGU, FBLN2, CIDEA, DUSP19, FBXO9, HHIPL1, TMEM91, SAMD11, PSMC4, PGP, RAB4B, KCNH4, NPEPL1, HHATL, STOX1, ZNRF1, FHL3, AXL, RASGRP3, ZNF76, EEF2, IL20RA, TDRD5, ZNF285, RSAD2, EPHA4, POLR1E, MSH4, KCNN1, CYFIP1, ARSJ, PEBP4, ANXA11, GRAMD1A, EXOSC4, LGI1, RREB1, ATP8B4, SUSD4, APPL2, LAMB1, CREB3L1, IL12A, IPO5, PIGZ, ORMDL3, SRCAP, PTGS1, NPAS1, MMP28, RIPK3, CDH22, ROGDI, C19orf38, ICA1L, EIF3L, TBL3, TAB2, HSD3B7, NXPH1, ITGAL, MAP4K2, PAIP2B, ZKSCAN1, PLEKHA1, ITGA5, PRKG1, ACVR1C, LTBP4, ARMC7, PSMA5, SEMA6A, LCA5, USP54, RAB11B, ZFP91, TRAM2, CYP4X1, SHISA6, CCDC136, CDH6, AXIN2, UBE2G2, MAP3K6, BAP1, EDEM3, SLC9A8, CSPG5, PES1, HMGXB3, POU6F2, SMOC2, VIPR1, SUFU, ELOVL5, RCN3, THOC5, CEP70, RAB33A, ZNF777, CHST3, CNTNAP2, CNTFR, RGL1, RGS10, RBX1, HOOK1, RAPGEFL1, PRR3, POLR2J, RLIG1, PLXNA2, EPHA6, TXNDC11, SYNGR1, GPR17, FOXM1, HDDC2, DCAF15, ATP10D, RAI2, INF2, APBB2, WDR86, C2CD2, MEN1, PON3, GABRA1, NOS1, RHOD, TUSC3, TM7SF2, KCNJ1, CRMP1, HPN, FAN1, TAF13, TAF4B, ESYT1, ANKMY2, SPTB, RBM4B, ACTR1A, SCARA3, RNF25, AP2S1, ABI1, TSPYL1, ATP2A2, BNC2, PCYOX1L, UCHL3, BHLHE40, MEGF11, INPP5D, CTSH, SERTAD2, CASQ1, RGL2, FRMD5, NUP93, GABRD, KDM1B, AP3M2, RAD54L, SLC6A8, C1GALT1, THY1, CUL7, DZIP1L, PLA2G6, MDC1, ZNF211, ACOT1, ZNF30, DDX11, C14orf132, FXYD7, SNRNP35, DYNC1I2, ST3GAL3, TRIM22, LHFPL1, SPIN3, CACNA1G, ZNF772, RIN1, USP32, LTA4H, MAP7, NINJ2, BNIPL, RNF4, EPCIP, CNIH4, DICER1, LRP4, RECQL5, PML, HBQ1, LRFN3, FSIP1, IGSF11, SAA2, CLSPN, CCDC134, RNH1, PDIA5, APOE, PCSK2, ULK3, ZNF148, GNAO1, PPP2R5E, EPDR1, TP53I13, ZNF382, DPF2, SLC44A3, MAP3K15, TMEM196, VPS53, IFI16, IRF9, PARP4, FKBP4, GABRA2, C17orf75, TNFSF14, BBS10, IMPACT, ELMOD3, RANBP6, YPEL4, SNCAIP, MOCS2, GBP7, PQBP1, FYN, ELOVL4, USP28, CPNE8, LRCH3, APOC4, FHAD1, SLC38A7, ARL11, GLRB, ARL6, RGS8, PRKCI, EIF4A1, PPP1R3G, CCDC40, PTOV1, TEKT5, PLIN4, RHCG, GRID1, UBE2QL1, ZNF205, NME1, YIPF5, OR2AG2, TGFBR1, SCN9A, BZW2, IFFO1, MARK3, QPRT, EDF1, CDH9, SLC22A23, MACF1, CLASP2, TMEM183A, MIDN, TMEM144, SACS, PPP1R12C, JPH1, C12orf43, ATP6V1B2, HNRNPA2B1, ANAPC5, MYO1F, MAT2A, PRR19, L3MBTL4, CCDC3, CAMKK2, LRP3, YWHAG, PEX39, ABCA2, AVPI1, SEC14L2, PDGFC, DHX32, MYL3, DIO2, EYA2, FBXL7, MYO7A, CNPY3, RBM47, TG, PAQR9, DMKN, SPATA3, DYNLL1, KDM5C, DHX16, NCOR1, MAN1B1, STON1, GLG1, AHCYL2, HSF2BP, OXGR1, CDH7, RDH12, SETD4, TAPBPL, RTF1, MYL12A, PRDM6, ENDOU, FBXL20, POP1, CERKL, MARVELD1, SBF1, MAP2K1, NOX4, SLC39A14, DAPK2, GRIA2, PTN, SULF2, MAST3, MDM4, RPUSD2, MYO3B, RHBDD3, HNRNPC, STK4, SVEP1, SNED1, CNR1, NPY5R, TRIM29, CNTN3, CDK20, WDR74, SDF4, MAX, NEDD4L, ARHGAP15, GLTP, ZRSR2, ZCWPW1, MED1, CCNY, PPP1R3E, EFCAB6, AGAP1, TBCB, HSPA1B, TMEM198, PDGFRA, SCCPDH, ZDBF2, CCDC8, TBX2, C1orf174, ROR1, A4GALT, SS18L2, OPTN, TOP6BL, LARP1B, SLC15A5, FGF20, PHLDA1, RASSF7, ZNF692, CYP2E1, HAPLN4, DYM, ZMYND11, TFEB, B4GALT1, NIPA1, COL21A1, LRRC4B, STAU2, PPP3R1, AXIN1, YPEL2, GALNT10, ITPKA, TMUB2, COPS8, CASP7, MAN1C1, AGAP3, GPRC5B, PLXNA1, OTOA, WDR37, NTSR2, SH2B2, DKK3, POLR2C, SIPA1, ZNF311, B4GALNT1, BMAL2, MATN4, HNF4G, TP53RK, GAB2, POU2AF1, CNST, SLC12A4, RBM5, CACNB2, FGF14, SPACDR, PDIA6, UCK2, PSCA, FSAF1, FPR3, CAMLG, RNF150, DUSP1, SUV39H2, GAS2L2, SPTBN4, KCNK1, TSC1, TBCK, APOC2, CNTNAP5, STK33, FNBP1, RALGDS, MESP1, ARL3, ATP6V1F, CH25H, SLC38A1, RS1, HES4, IFITM2, MYH7B, TIGD5, MORF4L1, REXO4, TAC3, MPP7, APOL2, ERC1, NCAM2, FKBP1A, SGMS1, AUP1, ZNF2, C14orf119, UBAC1, LRIG2, NSF, TANK, ISY1, NASP, PNOC, DCST2, HKDC1, PIN1, P2RY6, TMEM86B, SYK, ITSN1, NFKBIZ, LANCL1, FAM178B, THAP2, CES3, CCDC78, DEPDC5, DET1, AGER, XYLT2, CHD3, TCP11, IQGAP1, NUFIP2, HYI, TMEM161B, ADAMTS10, TOB2, PCYOX1, MXD4, AGRN, TMEM203, RASGRF2, CSTB, WWOX, TMEM43, HIF1AN, TMEM38A, MBOAT2, STUB1, PSEN2, PARP12, LGI2, AKT2, BCL11A, FBXO42, FOLH1, GPATCH1, LYN, FMN1, S100A16, WDR47, TMEM47, NTRK1, ARID3A, CSGALNACT1, SRM, RANBP9, RDX, HMGCLL1, TSLIG3C, KIAA1549, EML2, KCTD7, ZNF646, AOX1, SLC37A3, WDSUB1, KLC4, CATSPERB, SLC8A2, CLXN, ZDHHC5, GREM1, TFAP2C, SCN11A, FAT2, WNT5A, SLC14A2, TNFAIP8, VPS54, HIP1R, XAB2, IGFBP5, NPAS2, OSBPL8, PPP3CB, LPGAT1, SRPK3, CPEB1, TM9SF1, FAM89B, GPR88, DDB1, DPT, RALY, ACIN1, OR2T11, ALDH1A2, PELI1, SOCS3, TMEM120B, UPF1, GPC6, FRMD6, MAGI2, SCYL1, PGCKA1, CHST11, PAQR8, NMI, LITAF, GLIS3, EMID1, GOLT1B, TRIM35, OTUD5, ZBTB7C, LMF1, NIPAL2, ENTPD2, BEST1, SLC4A7, CALHM1, TMEM100, ZNF586, CSE1L, LRRC1, IPPK, RTN2, ENAH, SPRY4, RNF144B, NKIRAS1, HS6ST3, MAL, NFIX, FRK, STK32A, SIK2, SLC4A1AP, SENP1, SMYD4, KCNQ5, ZNF233, RBM33, EGF, PI4K2B, COG5, SMYD5, TUBB2A, HDAC10, DNAJC5, MKKS, CANX, HEY2, STON2, CALR, RNF111, DNM2, LUC7L2, MLXIP, EDC4, SLC17A5, TNFAIP2, MORF4L2, PIK3R6, CNN3, ENOPH1, MLX, DCLK2, KCNJ2, ZBTB8A, SPI1, PTPRA, CHST7, BTD, ZFTRAF1, SIGLEC1, GEMIN8, ATP6V1C1, MYO18A, TXLNA, ZBTB46, DNM1, SDCCAG8, RBM28, BAZ1B, IVNS1ABP, APBB1, MPP3, SLC35A2, ITGAM, SRRM4, TLE1, XKR8, GDF15, DDX42, PHF21A, SKIC8, MRFAP1, PDGFB, USP49, SHROOM1, VWA1, CHGA, JAKMIP1, SPOCK1, CETN3, POGZ, SVOP, SNRPD1, B9D1, RGS3, TMEM9, NOC4L, PPP1CA, USP5, CD163L1, RRP8, VMA21, TAOK1, DAPL1, NLK, IFT54, HNRNPM, FGF2, TMEM232, NUCB2, GNG4, RANBP1, AP2B1, CTTNBP2, NEBL, IFNGR2, UNC5C, TGFBR3, BBS7, HAX1, LCAT, ADRA1D, TRIM56, OGFR, SGK3, IGSF9B, MANBAL, MUC4, POGK, ZNF564, AS3MT, TET3, LAYN, CAMK4, KIAA1755, IGFN1, SLC9A2, FTL, TYK2, SLC7A7, ATIC, C1S, SRD5A1, DGKZ, CAB39, MYO1D, CSF3R, NTM, CABP4, ANXA9, ZNF232, CARD6, ZNF623, NECAP2, RBBP4, DCTN1, TACC2, ATP9A, SIVA1, SLC24A2, ZNF589, ATL1, ATP2B3

Column: Supplemental_Table_S13.xlsx-Adult-Unnamed_6
Genes (257): LRRC37A, ECM2, CWF19L1, LCA5L, SLC35A1, PKD1L1, ZKSCAN1, NUP42, ZSCAN31, GLIPR1L2, CCDC163, TNFAIP6, ZNF623, APIP, RNF175, PSMB5, PI16, ANKHD1, RRP15, UNC79, TARS3, ZNF253, CD46, ANKRD18B, TRMT10B, FRA10AC1, RSPO4, SYT14, NAPG, ZDHHC20, FSCN1, HLA-DRB1, LILRB4, C20orf203, RANBP17, ZDHHC21, APOLD1, CCDC32, COL5A2, MSH4, FERMT3, CLHC1, FAM162B, SNX29, CCDC40, PI4KA, NKAIN1, CNKSR1, AS3MT, ARL16, HBS1L, FAS, GPNMB, UBA6, SNX8, FAM120AOS, TIPIN, PNPLA7, LY6D, EYS, FAM184B, LYVE1, PRPH2, CERS5, CDIP1, CRHR1, TIE1, RBM6, DNALI1, DDX25, DIPK1A, HLA-DQB1, SPDYE1, PTGER3, MYO1D, ZNF404, PPP2R1B, HLA-DMA, MAPDA, PM20D1, WNT8B, SMUG1, RBL2, BEND7, NFX1, ATAD3C, NMRK1, TBC1D26, POFUT3, NLRP2, GAB2, PSMD13, IGFBP7, CLEC18A, DDX59, ARL17A, C12orf60, XRRA1, TIAM1, CAPN12, SPATA7, KANSL1, DENND2B, MET, CYP2D6, ECPAS, TTC23, SCFD1, FRRS1L, PBRM1, PEAK1, PHACTR4, MCOLN2, LRRC1, CFAP119, TOGARAM2, BBS9, KANK3, KNOP1, MYO9B, HLA-DRB5, SNX19, MALRD1, MCOLN3, AKIRIN1, RNF144A, ATG10, RNASEL, EFHB, AGA, YJU2, SF3B2, MRAS, ACTA2, ZNF266, NPIPB9, TGS1, NPIPB2, HSD3B7, INTS10, ITGA9, MAPT, SRA1, WSB1, PLEKHA7, SNAI3, ZNF589, POLE2, TMPRSS11A, ACYP2, SRPRB, MEIOB, PEX6, ARL17B, ZBTB4, PLEKHS1, CLEC2A, KCTD7, ENTPD3, ZNF429, DYNC1I2, POLI, USP40, RNF157, SCARB2, ARL14EP, DPH1, LSM6, FAM194C, SPTSSB, FAM167A, DPYSL5, MAJIN, CORO7, MCF2L, ALOX5, MGAM, GALC, LATS1, ZSCAN26, INPP1, REELD1, ALDH8A1, EEF1AKMT3, HLA-A, NT5C2, CCDC57, RPS26, DBF4B, OPN4, TRIM69, EFCAB13, GET1, RABGEF1, LRRC37A2, CDK10, SLC35F5, FN3K, DAPK2, MTHFR, TAF1C, LRRFIP2, PPHLN1, RPL26, MGRN1, ATG7, PDE5A, EXOSC6, CASP7, UBE2U, DSCC1, LMBR1, CCDC125, ARHGEF28, RPN1, MAPRE2, SERPIND1, EPB41L5, GNMT, ZNF552, GRK4, RMI2, PRH1, SLC9C2, GALM, NQO2, NRG4, TRPV2, ZNF334, LRRC8A, CENPM, EFCAB5, ARFGEF2, GREB1, GSAP, H3C6, CDH2, CENPP, PAX8, ZNF682, SPINK9, ZNF100, MMP24OS, DAB1, KLRC2, GLT8D1, SESTD1, HLA-DMB, ETV7, WBP2NL, CYP4Z1, CAV1, LRMDA, C1QTNF9, LCN15, TBCE, TDRD5
